Gene lists read by software from the paper's tables and supplementary files (Rummagene). Names were converted to human gene symbols, whatever the organism studied; row order is not kept.

Genes (730): GGTLC3, DCUN1D2, ISX, MARCHF11, CCL3L1, C2CD2, TRAF3IP3, NCK2, FTCD, NRIP1, CDK19, MTMR3, ADARB2, SMCO2, INPP5A, GOLGA6L4, IFI16, ANGEL1, OR11H1, UGT2B17, LILRA6, MCF2L, KANK1, UGT2A1, ANKS1B, CMTM8, MTMR1, DYRK3, FILIP1, HABP4, KIR2DL3, OSBPL1A, GPR158, GPSM1, TPO, PDXK, TSNARE1, NOS2, PARVA, ZNF610, LSG1, ZNF664, BCAS3, MUC12, CNTN5, COL26A1, CELA3B, AKR1C4, HCAR2, CCL3L3, CREB3L2, TOX4, TBC1D3H, SIRPB1, FHOD3, GLUD1, LUZP2, ALLC, HEATR4, C2orf78, FCGR2A, PCDH15, ZNF839, VSTM1, FUNDC2, ZFP14, SERF1A, UST, NBPF20, SLC39A8, ACYP1, ZNF570, C4A, SYNM, TRAK2, NXN, FBXO36, MICAL3, ATG7, MRGPRG, NKAP, PANX1, PRKAR1B, PTEN, PRAMEF22, PRKCZ, SKAP1, NBPF15, ZNF880, ZHX3, ZNF512B, TGIF2LX, PRB2, TMEM132D, GAS2, NEGR1, PPIAL4D, COL6A5, LRRC37A, SLC66A2, PTPRD, CA10, APOBEC3A, MROH2A, PPP1R36, TMEM123, SNTG2, MCC, UQCR10, CD4, TRAPPC12, USP32, MIMS1, PARVB, CARD11, TBC1D3F, RIC1, EIF3B, KANSL1, BCR, SPATA3, RNF144B, WWOX, ZNF311, NLRP4, PRAMEF6, ACAN, OR2T2, CUBN, NTRK2, TTLL1, DGKD, WDR72, CEP72, FLG, PSMG4, MLPH, CHSY1, EML1, PJA2, UNC13B, EFR3B, CLEC18B, HS3ST4, DNAH5, PLPPR5, ADCY2, LINGO2, DUSP22, MYO9B, NF1, SPATA17, PLEC, AFAP1, OPCML, OTUD7A, PIEZO2, PCNT, GOLGA8M, ERBB4, CLPTM1L, FRG2B, FLT4, TUBGCP3, SOX5, AVL9, SPDYE1, BCAS1, RYR3, SPATA13, ULK4, AP1B1, COL21A1, CLVS1, DENND10, CUX2, RUMY1, CAB39L, RAP1GAP2, DDX11, DOCK8, ZNF100, SDK1, TFDP1, BICD1, SLC28A1, PLEKHG4B, INSYN2A, EYS, KLK9, KCNIP4, CELA3A, GABBR2, TPTE, MYOM2, TBC1D2, TXLNB, EPHA3, CCDC146, THSD4, PEAK1, NRXN3, ASB14, OR4M2, SLC10A7, ABCA3, NPEPPS, NBPF11, RIMBP3, SERHL2, HLA-DRB1, ABR, GRIK4, MYO16, GOLGA8O, NOMO1, PRR21, GSTM1, SORBS2, GUCY1A2, GRIN3A, OR2A1, CDH4, HCN2, IMMP2L, SGSM2, DACH2, IL4R, CHMP1A, ANKMY2, CHLSN, PDE11A, HP, GNG2, OTOA, FNDC3B, OR4F17, USP10, ZNF543, BRSK2, ATP9B, CATSPERE, CAMTA1, ARHGEF5, TP53TG3D, POTEM, CHRFAM7A, ANO7, TSPAN5, MPG, IL3RA, SMARCA2, PGBD5, ADGRB3, HIC2, MRPS9, PDE4DIP, ZC3H11A, KLRB1, PAG1, ZNF317, RTN4RL1, GRM8, ARHGEF10, SIGLEC11, ANXA8L1, NBPF9, WDR76, ZNF705D, BRD9, MAP4, CACNG4, WWC3, LRBA, TMLHE, NAIP, EPB41, NBPF14, MDGA2, PLIN4, LARGE1, CYP4F12, PRAMEF15, MUC19, GH2, SMN2, NEB, SERF1B, TCERG1L, ADGRA1, ACOT7, ANKRD55, TMEM192, GSTM5, SORCS2, RPH3AL, SKA3, SPINT4, FARP1, TXNRD1, OR4F16, DEFB107B, CACNA1B, E2F6, CD2AP, ANO2, DLGAP2, ADRA1B, GPCPD1, C4BPA, LIPC, SPATA45, TIAM2, ADAMTS2, SENP8, AK8, TYW1, C4B, ABCB5, AHNAK2, LOC102724197, L3MBTL4, SAMHD1, PTPRN2, KDM4B, AADAC, HLA-DQB2, PDHA1, PTCH1, PRSS50, OCLN, SPMIP3, GRIK2, CLPTM1, PRAMEF4, IGSF3, ZSWIM5, TNIK, ARHGAP39, DEFB106A, NTM, ZPBP, QRFPR, MFGE8, NRG3, TECTA, ARHGAP11A, RANBP6, VBP1, ARSB, ITGAE, POTEC, LRRC37A2, ITGB1BP1, GTF2F1, ZNF705B, PLCL1, HACE1, GAS6, YBEY, ZSCAN5A, FAM90A1, SULT1A1, SPANXD, DHRS12, ESPNL, RALYL, CEL, AXDND1, TMEM87B, XPR1, OXR1, CLSTN2, MAP3K15, REEP1, TRPM2, PRSS57, TP53TG3, TYRO3, SRP14, GLRA3, RUMY3, BPTF, JAM3, EXOC2, OR2A7, PRKN, ADAMTS17, GSKIP, ATP13A4, LMF1, OR2A42, TMEM39B, CMIP, STIM2, TAF3, GOLGA8G, PSG9, NELL1, ARHGAP15, ITGA9, ASMT, BTBD7, COL4A2, GOLGA8A, DYNC2I1, ZC3H6, ITGB1, NLN, POTEH, NRG2, RIMBP3B, GOLGA8B, ATG10, GMEB2, TBC1D3C, SCAF8, GTF2I, FBXL17, GOSR2, CYP4F11, APOBEC3B, RNASE3, TEX29, ANO1, PXDN, TAFA5, SIK3, MARCHF1, DACT2, ENPP7, SLX9, CEP85L, GGTLC1, KRT77, LGALS9C, ARHGAP11B, CLN3, SHC2, PPM1L, DMBT1, VAV3, DSCAM, MAPK10, SHISA9, IKBKG, ZNF697, DENND1A, NCKAP5, CDK15, HIP1, P3H2, KLHL5, PDXDC1, UGT1A8, ANKRD30A, MUC4, ADCK5, ZNF519, SPANXC, SYN3, ANLN, PLCB1, OR2T10, ROBO2, CSF2RA, CLEC18C, HMGB1, PTPN20, TENM4, CSMD3, DPH6, IRS2, NOTCH2, SMOC2, NPIPB3, ZAN, METTL24, COLEC10, SLC25A18, TENM2, NWD2, CYP2D6, ART1, GRID1, GRID2, CAMK1D, KMT2C, SPACA9, TLL1, POTED, PRKG1, MAD1L1, SPMAP2, FRMD4A, WFDC8, DIP2C, CNTNAP2, NBPF4, EGFR, ANGPTL6, LDB2, LARS2, CCDC77, CLEC18A, BCKDHB, DOK6, EXD3, RANBP17, CDA, ADAM22, VPS53, ZNF28, RNF13, CROCC, CDKL1, GABRG3, AMY2A, PLTP, ARMS2, RCC1L, CYP2D7, TMEM43, TCAF1, UBR5, CNR2, RNF123, SYNE1, CLVS2, OR4F29, CDH12, PITPNC1, KIF26B, USP18, PKNOX2, LHPP, FANCA, POTEG, SLCO3A1, THADA, ZFPM1, PRKRA, SPATC1L, KDM4C, THBS2, ACOT2, ATP11A, LMLN, MUSK, NEDD4L, EYA1, EPB41L3, SMYD3, QTGAL, GRIP1, DNAH12, MCTP2, PAK2, STXBP3, SRGAP2, GOLGA6L10, UBE2D3, GRM7, B3GALT5, CNOT2, FBXL20, DMC1, SPIRE1, CATSPER2, THAP4, RHPN2, SORL1, GNA14, DPP10, HLA-DQA2, PCDHB13, KLHL2, PKHD1, HTR3B, PTPRG, PRAMEF18, NTSR1, UPK3B, PCDH11X, DNAAF9, OR4K2, ACTN2, TBC1D3B, AKNAD1, BAGE4, BMS1, TAF4, TRIP13, MUC22, CYP4F3, SHISA6, BPHL, RPTOR, CCSER1, GRIK3, ZNF415, RERE, BANP, TBC1D3G, MMP26, DHFR, BCLAF1, AP2A2, PRDM7, TAS2R39, MYT1, TM4SF20, MC2R, LILRB3, PPP1R16A, KANK4, KNDC1, DMD, IQSEC3, NBPF6, ZCCHC14, LDLRAD4, HLA-C, PCBP3, OR4N4, ZNF705A, FHIT, CAMKK1, GRIA3, SRBD1, POT1, C1orf159, TOLLIP, PLA2G10, TANC1, FAM86B1, ANTXRL, ZFR2, CACNA1C, PI4KA, GPR35, KIR2DS4, AFDN, BMP6, EMID1, ROCK2, USP17L2, CFHR4, FBXO25, CNTNAP3B, KIF19, ABCC1, MACROD2, MITF, MOXD1, COL24A1, KIR3DL2, FGGY, HLA-B, TUBGCP5, CDC27, TMEM242, HLA-DQB1, KIR2DL1, UNC13C, STK17A, SIK1, GABRA3, SDCCAG8, MUC20, SPRN, ZBTB46, EXT1, CYP3A43, BOK, EIF3CL, MYO3A, ZC3H18, ADAM9, ZDHHC11B, NR3C2, SLC25A37, SLC35F2, PDPK1, ARHGAP28, RAB17, DGKB, TRPM3, DLGAP1, CES1, KIAA1671, AGAP9, DHRS4L2, SNPH, SLC10A2, BZW2, CSMD1, ATP2B4, ADAMTS6, ZNF717, PRKCB, PPFIBP1, PRB1, WWTR1, ANO3, MAGEA4, SHLD2, MRGPRX1, GLIS3, TNRC6B, HLA-DRB5, LRRC37A3, PDPR, TBC1D12, MTUS1, STIM1, MGAM, ADGRE3, NKAIN2, DHRSX, RAB40C, LGALS9B, PPP2R2B, FCGBP, GBE1, MISO1, GCNT2, SLC38A9, ANKRD33B, FAM120B
Column: pgen.1004367.s014.csv--Genes
Caption: based analyses on the FBAT-CNV association tests, independently of whether discrete genotypes were available. **Table S3**  Targeted CNVs with associated FBAT P-values.(CSV)  Click here for additional data file

Genes (276): PRAMEF15, PLIN4, CEP72, CCL3L1, MROH2A, C2orf78, NBPF20, KIR2DS4, NBPF6, MUC19, MFGE8, PRKRA, CYP4F12, OR4F16, RANBP6, TRAF3IP3, USP18, PDE4DIP, HLA-DRB5, HP, SKA3, KRT77, EIF3C, OR4F29, MGAM, PRAMEF18, FCGR2A, CYP2D6, OR2T10, GGTLC3, PRB2, POTEM, PDXDC1, NF1, BCR, OR4K2, KLK9, TBC1D3H, ZNF705A, ITGB1, HCN2, HLA-DQA2, SMN2, RIMBP3, STXBP3, CSF2RA, MRGPRG, ACOT1, CATSPER2, TCAF1, CFHR4, TBC1D3F, CLEC18A, GTF2I, BTBD7, PTPN20, BCKDHB, EIF3B, GLUD1, ZNF664, CDH12, TYRO3, COL6A5, PGBD5, TBC1D12, LRRC37A, PI4KA, TPTE, ANO7, HLA-DQB1, SERF1B, GOLGA6L4, OR2A42, SMCO2, RNASE3, FRG2B, DLGAP2, PRAMEF6, CLEC18C, MUC20, NBPF15, PXMP2, SPINT4, SPACA9, FAM90A1, FBXO25, CEL, POTEG, MCTP2, RIMBP3B, FAM86B1, CLN3, NBPF9, COL26A1, LGALS9C, ZNF512B, NPIPB3, OTOA, DMBT1, TP53TG3, CYP2D7, MST1, OR4M2, OR2A4, SPANXD, SPDYE3, RHPN2, OR4F17, PPIAL4D, MYO3A, UNC13B, UGT2B17, CNTNAP3B, NOMO1, AHNAK2, GH2, MRGPRX1, NPEPPS, SHC2, TBC1D3G, BMS1, TP53TG3D, HCAR2, APOBEC3B, NOS2, LOC102724197, BRD9, ACOT7, ANKRD30A, ZNF839, DMC1, SIK1, HLA-DPB1, KIR3DL2, PRDM7, GOLGA8G, UQCR10, NBPF11, AADAC, RHD, PDPR, HLA-DQB2, BCLAF1, ANTXRL, HIC2, TTLL1, MLPH, RHCE, IKBKG, ENPP7, HLA-B, DUSP22, OR2A1, PRAMEF4, ZNF519, ARHGEF5, TM4SF20, DHRS12, TBC1D3B, CLEC18B, CELA3B, MTUS1, KIR2DL3, CHRFAM7A, OR2T2, SULT1A1, THBS2, SERHL2, ZNF705D, POTEH, EIF3CL, SLC35F2, KIR2DL1, TGIF2LX, MUC12, GTF2H2C, ACOT2, ZCCHC14, ARHGAP11B, FLG, SPANXC, CYP3A43, ZNF705B, GTF2H2, SHLD2, AGAP9, CCL3L3, OR11H1, VBP1, DHRS4L2, TRIP13, HLA-C, CROCC, AKNAD1, MUC4, OR2A7, RUMY3, PRAMEF22, NBPF4, SPATA45, USP10, ACAN, L3MBTL4, ZNF717, KANSL1, PSG9, ARHGAP11A, CTAGE9, CES1, IL3RA, IGSF3, BAGE4, GSTM5, FCGBP, OR51M1, NEB, OTUD7A, GOLGA8A, IQSEC3, LILRA6, PRB1, TAS2R39, MUC22, MISO1, AMY2A, IFI16, PSMG4, USP17L2, SIGLEC14, CNR2, LRRC37A2, NKAP, CYP4F11, PPP1R36, TEX29, FGGY, OCLN, GOLGA8M, PCDHB13, LRRC37A3, OR4N4, GOLGA8O, TUBGCP5, POTEC, LGALS9B, SPDYE1, SRGAP2, KRTAP2-1, ANXA8L1, FLT4, DENND10, TBC1D3C, RERE, GOLGA6L10, PRR21, DDX11, DHFR, RPH3AL, CELA3A, E2F6, KLHL5, PLA2G10, MRGPRX4, APOBEC3A, POTED, RNF123, NOTCH2, GGTLC1, SLC10A2, HLA-DRB1, NBPF14, ADAMTS17, PIEZO2, PAK2, LILRB3, GSTM1
Column: pgen.1004367.s014.csv--Genes_with_overlapping_exons

Paper: PMC4038470
